Paper: PMC11269129
Gene lists read by software from the paper's tables and supplementary files (Rummagene). Names were converted to human gene symbols, whatever the organism studied; row order is not kept.

Column: Table2.xlsx-Gene_list-Supplementary_Table_2_Classification_of_IRD_gene_set
Genes (269): ABCA4, ABCC6, ABHD12, ACBD5, ACO2, ADAM9, ADAMTS18, ADGRA3, ADGRV1, ADIPOR1, AFG3L2, AGBL5, AHI1, AHR, AIPL1, ALMS1, ARHGEF18, ARL2BP, ARL3, ARL6, ARMS2, ARSG, ASRGL1, ATF6, ATXN7, BBIP1, BBS1, BBS10, BBS12, BBS2, BBS4, BBS5, BBS7, BBS9, BEST1, C1QTNF5, C2, C3, CA4, CABP4, CACNA1F, CACNA2D4, CAPN5, CC2D2A, CCT2, CDH23, CDH3, CDHR1, CEP164, CEP19, CEP250, CEP290, CEP78, CERKL, CFAP410, CFAP418, CFB, CFH, CHM, CIB2, CISD2, CLCC1, CLRN1, CNGA1, CNGA3, CNGB1, CNGB3, CNNM4, COG6, COL11A1, COL2A1, COL9A1, CRB1, CRX, CSPP1, CTNNA1, CYP4V2, DHDDS, DHX38, DMD, DRAM2, EFEMP1, ELOVL1, ELOVL4, EMC1, ERCC6, ESPN, EXOSC2, EYS, FAM161A, FBLN5, FLVCR1, FSCN2, FZD4, GDF6, GNAT1, GNAT2, GNB3, GNPTG, GPR179, GRK1, GRM6, GUCA1A, GUCA1B, GUCY2D, HARS1, HGSNAT, HK1, HMCN1, HTRA1, IDH3B, IFT140, IFT172, IFT27, IFT81, IMPDH1, IMPG1, IMPG2, INPP5E, INVS, IQCB1, ITM2B, JAG1, KCNJ13, KCNV2, KIAA1549, KIF11, KIZ, KLHL7, LAMA1, LCA5, LRAT, LRIT3, LRP5, LZTFL1, MAK, MAPKAPK3, MERTK, MFN2, MFRP, MFSD8, MKKS, MKS1, MT-ATP6, MT-ND1, MT-ND4, MT-ND6, MTRFR, MTTP, MVK, MYO7A, NBAS, NDP, NEK2, NEUROD1, NMNAT1, NPHP1, NPHP3, NPHP4, NR2E3, NR2F1, NRL, NYX, OAT, OFD1, OPA1, OPA3, OPN1LW, OPN1MW, OTX2, PANK2, PCARE, PCDH15, PCYT1A, PDE6A, PDE6B, PDE6C, PDE6G, PDE6H, PEX1, PEX2, PEX7, PGK1, PHYH, PITPNM3, PLA2G5, PLK4, PNPLA6, POC1B, POC5, POMGNT1, PRCD, PRDM13, PROM1, PRPF3, PRPF31, PRPF4, PRPF6, PRPF8, PRPH2, PRPS1, RAB28, RAX2, RB1, RBP3, RBP4, RCBTB1, RD3, RDH11, RDH12, RDH5, REEP6, RGR, RHO, RIMS1, RLBP1, RP1, RP1L1, RP2, RP9, RPE65, RPGR, RPGRIP1, RPGRIP1L, RS1, RTN4IP1, SAG, SAMD11, SDCCAG8, SEMA4A, SLC24A1, SLC25A46, SLC7A14, SNRNP200, SPATA7, SPP2, TEAD1, TIMM8A, TIMP3, TLR3, TLR4, TMEM126A, TMEM216, TMEM237, TOPORS, TREX1, TRIM32, TRNT1, TRPM1, TSPAN12, TTC8, TTLL5, TTPA, TUB, TUBGCP4, TUBGCP6, TULP1, UNC119, USH1C, USH1G, USH2A, VCAN, WDPCP, WDR19, WFS1, WHRN, ZNF408, ZNF423, ZNF513

Column: Table4.xlsx-Supplementary_Table4-Unnamed_5
Genes (143): ATF3, BACH2, BARHL2, BCL11A, BCL6B, BRF1, CEBPB, CEBPD, CREB3, CRX, CUX1, DDIT3, DLX1, DLX6, E2F1, E2F2, E2F3, E2F8, EGR1, EGR2, EGR3, EHF, ELK1, ELK3, EN1, EOMES, EPAS1, ERF, ESRRB, ESRRG, ETS1, ETV1, EZH2, FOS, FOSL2, FOXC1, FOXJ2, FOXL2, FOXO3, FOXO4, FOXP1, GBX2, GRHL1, HDAC2, HES2, HIVEP1, HLF, HNF4A, HOXA2, HSF1, IRF1, IRF2, IRF6, JUN, JUNB, KDM5B, KLF15, KLF3, LHX1, LHX2, LYL1, MAFB, MAFF, MAFG, MAFK, MAX, MEF2C, MEIS2, MEIS3, MSC, MSX2, MYB, MYOD1, NFE2L1, NFIC, NFIL3, NFYB, NFYC, NHLH1, NPDC1, NR2C1, NR2C2, NR2E1, NR2F6, OLIG2, ONECUT1, ONECUT3, OTX2, PBX3, PITX2, POLR2A, POU2F2, POU4F2, PPARG, RAD21, RARB, RAX, RAX2, REST, RFX5, RREB1, RXRA, RXRB, SIX1, SMARCA4, SNAI1, SOX15, SOX2, SOX4, SOX5, SOX8, SOX9, SP4, SP7, SPI1, STAT3, STAT5A, STAT5B, TAF7, TBX3, TCF3, TCF4, TCF7, TEAD1, TEAD4, TFAP2D, TFAP2E, TFDP2, TGIF1, TRIM28, UNCX, USF2, VAX2, YY1, ZBED1, ZIK1, ZMIZ1, ZNF25, ZNF253, ZNF331, ZNF554, ZNF605, ZNF69

Column: Table5.xlsx-Supplementary_Table5-Supplementary_Table_5_Differential_expression_of_whole_macula_and_periphery
Genes (671): AAK1, ABHD14A, ACAP3, ACTB, ACTG1, ADIPOR1, AGAP1, AIPL1, AK1, AKAP9, ALDH2, ALDOC, AMER2, ANK2, ANK3, ANP32B, ANXA5, AP1S2, AP2M1, APC, APEX1, APLP1, APLP2, ARHGEF12, ARHGEF9, ARL2, ARL3, ARL4D, ARL6IP1, ARL6IP5, ARL6IP6, ASAH1, ASCL1, ASIC4, ATP1A1, ATP1A3, ATP1B2, ATP2B1, ATP5F1E, ATP5IF1, ATP6AP1, ATP6AP2, ATP6V0B, ATP6V0D1, ATP6V0E2, ATP6V1A, ATP6V1B2, ATP6V1F, ATP6V1G2, ATRX, AURKAIP1, B3GALNT1, BAD, BAG1, BAMBI, BAZ2B, BCL2L13, BEX2, BEX4, BTBD8, BTF3, BTG1, BTG2, BUB3, CA10, CABP5, CADM1, CADM2, CADPS, CALM1, CAMK1D, CAMK2B, CAMK2N1, CAPZA2, CAPZB, CBX1, CBX3, CCDC28B, CCDC34, CCDC88A, CCN1, CCND1, CCNG1, CD200, CD63, CDC42BPA, CDC42EP4, CDH2, CDKN1B, CELF4, CENPV, CHCHD10, CHCHD2, CHD7, CHMP2A, CHMP5, CHN2, CISD1, CLK1, CLN6, CLSTN1, CLSTN3, CLTB, CLU, CLUL1, CMTM6, CNGA1, CNGB1, CNN3, CNRIP1, COMMD6, COPS8, COX17, COX5B, COX6A1, COX7A2, COX8A, COXFA4, CPE, CPLX3, CPLX4, CRABP1, CRMP1, CSRP2, CTBP2, CXCR4, CXXC5, CYCS, DAPL1, DAXX, DBI, DDC, DDR1, DDRGK1, DEK, DENND2B, DIRAS2, DKK3, DLG4, DMD, DNER, DOK6, DST, DTNBP1, DTX3, DUSP1, DUSP26, DUT, DYNLRB1, DZIP3, EBPL, EEF1A1, EEF1D, EEF1G, EFR3A, EGR1, EIF3D, EIF3E, EIF3F, EIF3H, EIF3L, EIF3M, ELOVL4, EML1, ENAH, ENO1, ENO2, EPB41, ETFB, EVL, EXOC6, FABP7, FAIM, FAM3C, FBL, FBXW7, FEZ2, FOS, FOXN3, FRMD3, FSTL5, FTH1, FXYD1, FXYD6, G3BP1, GABARAP, GABARAPL1, GABARAPL2, GALNT11, GATB, GCC2, GDAP1, GDI1, GDI2, GET1, GLUL, GNAI3, GNAO1, GNAT1, GNB1, GNB2, GNB3, GNB5, GNG13, GNG3, GNG5, GNGT1, GPM6B, GPR137B, GPR160, GRM6, GSTP1, H1-0, H2AZ1, H2AZ2, H2BC21, H3-3B, HAGH, HDAC2, HES1, HES4, HES6, HIF1A, HIGD1A, HK1, HMGA1, HMGB1, HMGB2, HMGB3, HMGN1, HNRNPA0, HNRNPA1, HNRNPF, HPRT1, HSPA4, HSPA5, HSPA8, HTRA1, ID1, ID2, IDH2, IER2, IFI27L2, IGF2BP2, IGFBP2, IGSF21, ILF2, IMPDH1, IMPDH2, IMPG1, ISL1, ITFG1, ITM2B, ITM2C, JUN, JUNB, KCNMA1, KCNV2, KHDRBS1, KHDRBS3, KIF1A, KIF1B, KIF21A, KLC1, LAPTM4A, LAPTM4B, LBH, LGALSL, LGI4, LMNB1, LMO4, LPCAT1, LRRC24, LSM2, MAB21L1, MACF1, MAF1, MAP1LC3A, MAP2, MAP4, MAP7, MAP9, MAPT, MARCKS, MARCKSL1, MBTPS1, MCM7, MDK, MED28, MEIS1, MEIS2, MEST, MFGE8, MGARP, MOAP1, MPPED2, MRPS6, MSI1, MSI2, MSRB2, MT-ATP6, MT-CO1, MT-CO2, MT-CO3, MT-CYB, MT-ND1, MT-ND2, MT-ND3, MT-ND4, MT-ND4L, MT-ND5, MYL6B, MYO10, MYO6, MYO9A, NACA, NAP1L1, NAPA, NAPB, NASP, NBEAL1, NCAM1, NCKAP5, NCOR2, NDFIP1, NDN, NDRG3, NDUFA1, NDUFB2, NDUFB8, NDUFC2, NECAP1, NFASC, NFE2L2, NME1, NME3, NONO, NOP53, NOVA1, NPDC1, NPM1, NR2E3, NR4A1, NRL, NSF, NSG1, OAZ1, ODF2L, OSBP2, OSTC, OTX2, OXR1, PABPC1, PAX6, PBX1, PCBP3, PCBP4, PCDH9, PCLO, PCMTD2, PCP2, PCSK1N, PCSK7, PDCD4, PDE6A, PDE6G, PGAM1, PGRMC1, PGRMC2, PHIP, PLA2G12A, PLCD4, PLD3, PLEKHA1, PLEKHA5, PLEKHB1, PLXDC1, PNO1, PNRC1, PODXL2, POLE4, POLR2L, PPFIA2, PPIA, PPP2R2A, PPP2R2B, PRCD, PRDM8, PRDX1, PRDX2, PRMT1, PRNP, PROX1, PSIP1, PSME1, PTBP1, PTEN, PTGES3, PTMA, PTMS, PUS7L, QDPR, RAB18, RAB28, RAB3A, RAB3IP, RAC1, RACK1, RAD21, RANBP1, RASA4, RAX2, RBMX, RBP1, RBP3, RBPJ, RCN1, RCVRN, RD3, RD3L, RDH12, REEP6, REV3L, RGS16, RGS2, RHEB, RHO, RIC3, RIMS2, ROGDI, ROM1, RORA, RORB, RP1, RPL10, RPL10A, RPL11, RPL12, RPL13, RPL13A, RPL14, RPL15, RPL17, RPL18, RPL18A, RPL19, RPL21, RPL22, RPL23, RPL23A, RPL24, RPL26, RPL27, RPL27A, RPL28, RPL29, RPL30, RPL31, RPL32, RPL34, RPL35, RPL35A, RPL36, RPL36A, RPL37, RPL37A, RPL38, RPL39, RPL4, RPL41, RPL5, RPL6, RPL7, RPL7A, RPL8, RPL9, RPLP0, RPLP1, RPLP2, RPS10, RPS11, RPS12, RPS13, RPS14, RPS15, RPS15A, RPS16, RPS17, RPS18, RPS19, RPS19BP1, RPS2, RPS20, RPS21, RPS23, RPS24, RPS25, RPS27, RPS27A, RPS27L, RPS28, RPS29, RPS3, RPS3A, RPS4X, RPS4Y1, RPS5, RPS6, RPS7, RPS8, RPS9, RPSA, RS1, RSL1D1, RTBDN, RTN3, RTN4, RUFY3, SAG, SAMD11, SARAF, SAT1, SCAMP1, SCAMP5, SCG3, SCG5, SCOC, SEC11A, SEC11C, SEC62, SELENOK, SELENOP, SELENOT, SELENOW, SERF2, SERINC1, SERPINI1, SEZ6L2, SFRP2, SFXN3, SINHCAF, SIVA1, SIX3, SIX6, SLC12A2, SLC17A7, SLC1A7, SLC25A22, SLC25A4, SLC2A1, SLC38A1, SLC40A1, SLC4A7, SMARCC1, SMC4, SMIM20, SNAP25, SNCB, SNRPB, SNRPB2, SNRPD2, SNRPE, SNRPF, SNRPG, SNRPN, SOD1, SORBS2, SOX11, SOX2, SOX4, SOX9, SPCS1, SPINK4, SPP1, SPTAN1, SPTBN1, SQLE, SRI, SRP9, SSR2, SSX2IP, STMN2, STMN3, STMN4, STX3, STXBP1, SUMO3, SVIP, SYCE1L, SYNE1, SYP, SYT1, TAGLN2, TBCA, TBCB, TCEAL2, TERF2IP, TF, TFDP2, THSD7A, TIMM17B, TLCD3B, TLE4, TMA7, TMEM123, TMEM14A, TMEM14B, TMEM176B, TMEM215, TMEM256, TMEM258, TMEM59L, TMEM9, TMEM98, TMEM9B, TMPO, TMSB10, TMSB15A, TMSB4X, TMX1, TOMM20, TPD52, TPM1, TPPP3, TPT1, TRA2B, TRIB2, TRIM13, TRPM1, TSC22D1, TSPAN13, TSPAN3, TSPAN7, TSPYL1, TSTD1, TTLL7, TTYH1, TUBA1A, TUBA1B, TUBB, TUBB2A, TUBB2B, UBA52, UBE2E3, UBL3, UBL5, ULK3, UNC119, UQCC2, USP11, UXT, VAMP2, VDAC1, VIM, VPS36, VSX1, VSX2, WAPL, WBP2, WFDC1, YBX3, YWHAB, ZBTB38, ZFP36L1, ZFP36L2, ZNF22, ZNF385A, ZNF385B, ZNF385D, ZNF875, ZNF883
